Paper: PMC6566181
Gene lists read by software from the paper's tables and supplementary files (Rummagene). Names were converted to human gene symbols, whatever the organism studied; row order is not kept.

Column: CNS-25-887.nxml--Clade_Figure
Caption: biological functions of KCTD proteins have not been deciphered, but progress is underway (Table **1**)  Disease associations, protein functions and structure determinations for all human KCTD family proteins and yeast Whi2KCTD17closed pentamer (EM,107 X‐ray3)NDClosed pentamer (X‐ray2)SHKBP1KCTD10tetra‐ (X‐ray5) pentamer (EM107)KCTD14KCTD6tetramer (gel filtration),96 pentamer (EM107)KCTD4KCTD15closed/open pentamer (EM,107 X‐ray2)KCTD19KCTD12open pentamer (X‐ray5, 19)KCNRGKCTD18KCTD20Whi2
Genes (9): KCTD2 KCTD8 KCTD9 KCTD1 FUT1 KCTD5 KCTD21 TNFAIP1 BTBD10

Column: CNS-25-887.nxml--Protein
Genes (10): KCTD20 KCTD14 KCTD4 SHKBP1 NDP KCTD10 KCTD6 KCTD19 KCTD18 KCNRG
